Paper: PMC13621715
Source: Rummagene, which extracts columns of genes from supplementary tables. Genes are given as human symbols even where the study used another organism, and not in the table's order.

Column: 12014_2026_9619_MOESM2_ESM.docx-1-Gene
Genes (37): A1BG, APOA1, APOA4, APOB, APOC4, APOD, APOE, BST1, C4BPB, CDH6, COL1A1, COL1A2, COL3A1, COL5A1, COL5A2, COL6A2, CP, CPB2, CST3, F10, F11, F12, F2, FGB, GC, GP1BA, HP, HPX, ICAM1, ITIH3, LOXL2, MASP2, PLG, PROZ, SDC4, TGM2, VTN

Column: 12014_2026_9619_MOESM3_ESM.csv--Gene_names
Genes (674): A1BG, A2M, A2ML1, ABI3BP, ACAN, ACE, ACTN1, ACTN4, ADAM12, ADAMDEC1, ADAMTS13, ADAMTSL4, ADIPOQ, AEBP1, AFM, AGA, AGRN, AGT, AHCY, AHNAK, AHSG, AKR1A1, ALB, ALCAM, ALDOA, ALDOB, ALDOC, AMBP, ANG, ANGPTL3, ANGPTL4, ANPEP, ANXA1, ANXA5, AOC3, APCS, APMAP, APOA1, APOA2, APOA4, APOB, APOC1, APOC3, APOC4, APOD, APOE, APOF, APOH, APOL1, APOM, APP, ARG1, ARHGDIA, ASGR2, ATP6AP1, ATRN, AXL, AZGP1, B2M, B3GNT2, B3GNT8, B4GALT1, B4GAT1, BASP1, BCAM, BCHE, BGN, BLMH, BLVRB, BST1, BTD, C16orf46, C1QA, C1QB, C1QC, C1R, C1RL, C1S, C1orf56, C2, C3, C4A, C4B, C4BPA, C4BPB, C5, C6, C7, C8A, C8B, C8G, C9, CA1, CA2, CACNA2D1, CADM1, CALML5, CALR, CALU, CAMP, CAPG, CAPNS1, CASP14, CAT, CCDC30, CCDC80, CCL14, CCN2, CD14, CD163, CD248, CD44, CD55, CD59, CD5L, CD84, CD9, CD93, CDH1, CDH11, CDH13, CDH2, CDH5, CDH6, CDHR2, CDSN, CEACAM1, CETP, CFB, CFD, CFH, CFHR1, CFHR2, CFHR3, CFHR4, CFHR5, CFI, CFL1, CFP, CGREF1, CHGA, CHI3L1, CHL1, CILP, CLEC11A, CLEC3B, CLSTN1, CLU, CNDP1, CNTN1, CNTN3, COL11A1, COL12A1, COL15A1, COL18A1, COL1A1, COL1A2, COL3A1, COL4A2, COL5A1, COL5A2, COL5A3, COL6A1, COL6A2, COL6A3, COLEC11, COMP, CORO1A, COTL1, CP, CPA4, CPB2, CPN1, CPN2, CPXM1, CRCT1, CRELD1, CRISP3, CRP, CRTAC1, CSF1, CSF1R, CST3, CST6, CTBS, CTHRC1, CTSB, CTSC, CTSD, CTSG, CTSH, CTSL, CTSS, CTSZ, CXCL12, CXCL16, DAG1, DBH, DCD, DCN, DKK3, DMKN, DPEP2, DPP4, DPYSL2, DSC1, DSC2, DSC3, DSG1, DSG2, DSP, ECI1, ECM1, EEF2, EFEMP1, EFEMP2, EFNB1, EGFR, EMILIN2, ENG, ENO1, ENPP2, EPHA1, ESAM, EZR, F10, F11, F12, F13A1, F13B, F2, F5, F7, F9, FABP5, FAH, FAM3C, FBLN1, FBLN2, FBLN5, FBN1, FCGBP, FCGR3A, FCGR3B, FCN1, FCN2, FCN3, FETUB, FGA, FGB, FGFR1, FGG, FGL2, FLG, FLG2, FLNA, FLNC, FLT4, FMOD, FN1, FOLR2, FSCN1, FSTL1, FSTL3, FTH1, FTL, GALNT5, GAPDH, GC, GGCT, GGH, GLIPR2, GM2A, GNPTG, GOLM1, GON4L, GOT1, GP1BA, GP5, GPC1, GPI, GPLD1, GPNMB, GPX3, GRN, GSDMA, GSN, GSR, GSTO1, GSTP1, H4C1, H6PD, HABP2, HAL, HAMP, HAVCR2, HECTD4, HEG1, HGFAC, HLA-A, HLA-B, HLA-C, HMCN1, HNRNPAB, HP, HPR, HPX, HRG, HRNR, HS3ST4, HSP90AA1, HSP90AB1, HSP90B1, HSPA5, HSPA8, HSPB1, HSPG2, HTRA1, ICAM1, ICAM2, IGDCC4, IGF1, IGF2, IGF2R, IGFALS, IGFBP1, IGFBP2, IGFBP3, IGFBP4, IGFBP5, IGFBP6, IGFBP7, IL18BP, IL1RAP, IL6ST, INHBA, INHBC, ISLR, ITGA2B, ITGAM, ITGB1, ITGB2, ITGB3, ITIH1, ITIH2, ITIH3, ITIH4, JUP, KCTD12, KLK10, KLK11, KLK5, KLK6, KLKB1, KNG1, KPLCE, KPRP, KRT1, KRT10, KRT13, KRT14, KRT16, KRT17, KRT2, KRT23, KRT5, KRT6A, KRT6B, KRT6C, KRT77, KRT78, KRT8, KRT80, KRT9, KRTAP3-1, LACRT, LAMA2, LAMA4, LAMB1, LAMB2, LAMC1, LAMP1, LAMP2, LBP, LCAT, LCE1F, LCE3D, LCN2, LCP1, LDHA, LDHB, LGALS1, LGALS3, LGALS3BP, LGALS7, LILRA3, LMAN2, LMNA, LMNB1, LOX, LPA, LRG1, LRP1, LSAMP, LTA4H, LTBP1, LTBP2, LTBP3, LTF, LUM, LYVE1, LYZ, MAN1A1, MAN2A1, MARCKS, MARCO, MASP1, MASP2, MB, MBL2, MCAM, MEGF10, MEGF8, MELTF, MERTK, MFAP2, MID2, MIF, MINPP1, MMP2, MMP9, MMRN1, MPO, MRC1, MRC2, MSLN, MSN, MST1, MTFMT, MTPN, MUC16, MUC5B, MXRA5, MYH9, MYL6, NBL1, NCAM1, NCCRP1, NECTIN1, NEGR1, NENF, NEO1, NID1, NID2, NOTCH1, NOTCH2, NOTCH3, NPC2, NPM1, NRCAM, NRP1, NUCB1, OAF, OGN, OIT3, OLFM1, OLFML2B, OLFML3, ORM1, ORM2, OSCAR, P4HB, PAPLN, PAPPA, PCOLCE, PCSK9, PDGFRB, PDIA3, PDIA4, PDIA6, PEBP1, PEBP4, PEPD, PF4, PF4V1, PFN1, PGAM1, PGK1, PGLYRP1, PGLYRP2, PI16, PI3, PIGR, PIP, PKM, PKP1, PLA2G7, PLCB1, PLG, PLIN3, PLS3, PLTP, PLXDC2, PLXNB1, PLXNB2, PODXL, POGLUT3, PON1, PON3, POSTN, PPBP, PPIA, PPIB, PPIC, PRAP1, PRDX1, PRDX2, PRDX6, PRG2, PRG4, PRKCSH, PRNP, PROC, PROCR, PROS1, PROZ, PRR4, PRSS1, PRSS8, PSAP, PSG1, PSG2, PSG4, PSMA1, PSMA5, PSMA6, PSME1, PTGDS, PTK7, PTMA, PTMS, PTPRF, PTPRG, PTPRJ, PTPRS, PTX3, PVR, PXDN, PZP, QSOX1, RARRES1, RARRES2, RBP4, RCN1, RELN, RETN, RNASE1, RNASE2, RNASE4, RNASE6, RNASE7, RNASET2, RNF123, ROBO4, RPLP2, RYR2, S100A11, S100A14, S100A4, S100A8, S100A9, SAA1, SAA2, SBSN, SCG2, SDC4, SELENBP1, SELENOP, SELL, SELP, SERPINA1, SERPINA10, SERPINA11, SERPINA3, SERPINA4, SERPINA5, SERPINA6, SERPINA7, SERPINB12, SERPINB2, SERPINC1, SERPIND1, SERPINE1, SERPINF1, SERPINF2, SERPING1, SEZ6L2, SFN, SFRP4, SFTPB, SH3BGRL3, SHBG, SLC38A10, SLC3A2, SLC4A1, SLPI, SNED1, SOD1, SOD2, SOD3, SPARC, SPARCL1, SPINK5, SPON1, SPP1, SPP2, SRGN, SSC5D, STAB1, STC2, SVEP1, SYNE2, TAGLN, TAGLN2, TALDO1, TEK, TF, TFPI, TFRC, TGFB1, TGFBI, TGM1, TGM3, TGOLN2, THBS1, THBS2, THBS4, THY1, TIE1, TIMP1, TIMP2, TKT, TLN1, TMSB10, TMSB4X, TNC, TNFRSF1A, TNXB, TPI1, TPM3, TPM4, TPP1, TRAF4, TRIM17, TTR, TWSG1, TXN, TYMP, UMOD, VASN, VCAM1, VCAN, VCL, VIM, VNN1, VSIG4, VTN, VWF, WFDC2, YWHAB, YWHAE, YWHAG, YWHAZ, ZYX
